Paper: PMC11788004
Source: Rummagene, which extracts columns of genes from supplementary tables. Genes are given as human symbols even where the study used another organism, and not in the table's order.

Column: ICS-47-123.nxml-TABLE_1-Gene_ID
Genes (11): CACNA1G CALM1 CRY2 FOS GNG11 GRIN2A NOS1 PER1 PRKG2 RORA RYR1
